Paper: PMC7131892 (part 188 of 222)
Gene lists read by software from the paper's tables and supplementary files (Rummagene). Names were converted to human gene symbols, whatever the organism studied; row order is not kept.

Column: NIHMS1554664-supplement-Sup_DataSet_6.xlsx-Go_Neuron_BD-Unnamed_173
Genes (23): AP2A1, ATP5PF, CACNA2D4, CCNI, CRK, DHDDS, DTX3L, GMFG, HTR1D, IL17C, INPP5E, KCNA2, METTL21C, MMP24, MTMR6, NQO1, RASA2, RNF152, RRAD, RSPO1, SPTBN1, VTI1A, WNK4

Column: NIHMS1554664-supplement-Sup_DataSet_6.xlsx-Go_Neuron_BD-Unnamed_174
Genes (23): C5AR1, CACNB3, CXCL6, DDN, DGKZ, DRD3, GABRA2, GNAQ, GNGT2, GRM8, KCNH5, MAF1, MLPH, PRKCG, PROX1, PYY, RFC4, SLC24A2, THBS3, TP53, UBA2, UBE2B, ULK1

Column: NIHMS1554664-supplement-Sup_DataSet_6.xlsx-Go_Neuron_BD-Unnamed_175
Genes (23): AKAP5, AMIGO1, CBX8, CCL25, CXCL10, DYRK2, ENPP1, EREG, GNG8, JUN, KCNS2, LAMTOR1, NMT2, NQO1, OSBPL9, PDE6D, PRKCD, RAB3GAP1, RAD23B, RGS13, SACK1B, SLC24A4, TMEM163

Column: NIHMS1554664-supplement-Sup_DataSet_6.xlsx-Go_Neuron_BD-Unnamed_176
Genes (23): APOA1, BCL2A1, CAVIN2, CDC42EP1, COX6A2, CXCL11, DDN, DGKI, FSHB, GBA1, GRM1, MLH3, MST1R, MYO1C, PIP4K2A, PKMYT1, PTPRK, RAB8A, SIAH2, SOD1, SOS1, SSTR2, WNT1

Column: NIHMS1554664-supplement-Sup_DataSet_6.xlsx-Go_Neuron_BD-Unnamed_177
Genes (23): AMIGO1, ARHGAP27, BMP4, CACNA1D, CHN1, CHRM4, DUSP7, EIF2AK4, ELSPBP1, IMPACT, INPP1, LGALS3, LRIT3, RAB3C, RALGPS2, RHEBL1, SLC14A1, SLC22A6, SLIRP, STAT3, TRPM2, TTR, UCN3

Column: NIHMS1554664-supplement-Sup_DataSet_6.xlsx-Go_Neuron_BD-Unnamed_178
Genes (23): ACOXL, ADAM15, ADAM9, ANGPTL3, ARHGAP22, AZU1, BHLHA15, CDC20B, CNTN2, DNMT3A, ERRFI1, FGF23, IL1B, KCNJ15, OR56A1, RGS12, STK39, TRAK1, TTBK2, TTYH2, TUBA1A, WNT7A, XPC

Column: NIHMS1554664-supplement-Sup_DataSet_6.xlsx-Go_Neuron_BD-Unnamed_179
Genes (23): ABR, BMPR2, CACNA1A, CCNT1, CHRM2, DGKE, GNAQ, HCN3, HPSE2, IL37, KCND2, KL, MASTL, NPC2, PENK, PTPRN2, RAP1A, SERINC5, SLC38A10, SLC8A1, TNIP2, TUBA1C, USP6

Column: NIHMS1554664-supplement-Sup_DataSet_6.xlsx-Go_Neuron_BD-Unnamed_180
Genes (23): ARHGAP35, ARHGEF2, ATP1B2, GAS6, GPAM, LRIT3, NDNF, NPTN, NTS, OR5T1, PAIP2, PI4K2A, PIP4P2, PSPN, PURA, RAB4B, REN, RICTOR, RIPK3, SLC26A6, SLC34A2, TRIM49, TRPM2

Column: NIHMS1554664-supplement-Sup_DataSet_6.xlsx-Go_Neuron_BD-Unnamed_181
Genes (23): APOE, CACNG8, CDK5, CNNM4, EEF2, GOT1, GPR3, GRIA1, GRM5, KALRN, KIRREL1, KIT, LAMTOR2, PI4K2A, PTK2B, RHOB, RTN4RL1, SAA1, STK33, TLR9, TNFSF9, TSHB, UPP1

Column: NIHMS1554664-supplement-Sup_DataSet_6.xlsx-Go_Neuron_BD-Unnamed_182
Genes (23): ACAT2, APOC1, AQP1, BEST4, BRAF, KCND2, MED1, NCF2, NGF, NPTN, PAK4, PIK3AP1, PRKACG, PRKD1, RALGDS, RGS14, RNF207, RPL32, RXFP3, TEX14, TSR1, VEGFB, ZPBP2

Column: NIHMS1554664-supplement-Sup_DataSet_6.xlsx-Go_Neuron_BD-Unnamed_183
Genes (23): CD70, EPO, FCHO2, FGF18, GALR2, GPSM1, HSF1, KCNA10, KCNB1, LRRD1, MAP3K10, NCAPH, NF2, NFYB, PC, PDE4B, PTK2, RAB26, RRAGC, SAA2, SLIT2, STOX1, USF1

Column: NIHMS1554664-supplement-Sup_DataSet_6.xlsx-Go_Neuron_BD-Unnamed_184
Genes (23): ADRM1, CCAR2, CCK, CD34, DGKI, EPHA5, FRS2, GRP, KCNE2, LATS1, NAIP, NUPR2, OSBP2, PTK2B, RAB29, RAB4A, RACGAP1, RNF2, TMCO1, TNFSF14, TSKU, TYSND1, YWHAG

Column: NIHMS1554664-supplement-Sup_DataSet_6.xlsx-Go_Neuron_BD-Unnamed_185
Genes (22): AGRP, ANKS1B, ARTN, ATP6V0D1, CCNA2, EPHX2, GAS2L1, GMFG, GNG4, GNRH2, ILK, KCNH1, KIF18A, PRKAB2, PTGDR2, SELP, SHTN1, SMG1, SOCS5, SPX, TBC1D24, TPRG1L

Column: NIHMS1554664-supplement-Sup_DataSet_6.xlsx-Go_Neuron_BD-Unnamed_186
Genes (22): AQP10, BMP2, CDC42EP3, FGFBP3, IPO13, KHDRBS1, LRRK2, MCRS1, MRAP2, NKIRAS2, NRG1, OR56A4, PIERCE1, PLK1, PURA, QARS1, RAF1, RDH10, SLC2A6, SRD5A1, SYNJ1, TBC1D5

Column: NIHMS1554664-supplement-Sup_DataSet_6.xlsx-Go_Neuron_BD-Unnamed_187
Genes (22): ACVR2A, AKR1C3, ARF4, CCR3, CPT2, CRHBP, DNER, EPHA7, GDF5, KCNN3, LLGL1, LRAT, NAB2, PCCA, PLXNB1, PPP1CC, PRKAA1, RAB3GAP2, RDH13, RELA, SPTBN4, SV2A

Column: NIHMS1554664-supplement-Sup_DataSet_6.xlsx-Go_Neuron_BD-Unnamed_188
Genes (22): ATP6V0D1, BRSK1, CAT, CCK, CDK8, CGA, CMKLR2, COX7A1, DNAJB1, FGF23, GAL3ST3, GLRA1, HCN3, NKX3-1, PIK3R4, PRM2, RANBP3L, RHOD, RHOH, SKOR1, SLURP1, ST3GAL2

Column: NIHMS1554664-supplement-Sup_DataSet_6.xlsx-Go_Neuron_BD-Unnamed_189
Genes (21): CALM3, CD244, CHRNB2, CNGA3, DSTYK, EDN2, GPRC5B, KCNMB1, KCNT2, KIT, LACRT, LPL, LRRK2, MAP3K11, MAPKAP1, MCRS1, RAB31, RAF1, SEPTIN7, TAGAP, TRPV1

Column: NIHMS1554664-supplement-Sup_DataSet_6.xlsx-Go_Neuron_BD-Unnamed_190
Genes (22): ACBD7, ADRA2C, AKR1D1, BRSK1, CRK, DCLK1, DENND1A, DGKI, DLC1, DNER, EGFR, GDF11, GFM1, HERPUD2, IL22, JUP, KANK2, KCNJ9, RAP1GAP2, RPL26, SCN1A, TRPV1

Column: NIHMS1554664-supplement-Sup_DataSet_6.xlsx-Go_Neuron_BD-Unnamed_191
Genes (22): AGT, ALDH1A1, ATG7, BMI1, CSNK1G2, DRD1, EBPL, EIF2B2, ERCC3, GFER, HCRT, MBP, NRG2, RAB3B, RCC1, SKOR1, SLC9C2, STAR, TBC1D14, TRAF6, TRPM8, WIPF3

Column: NIHMS1554664-supplement-Sup_DataSet_6.xlsx-Go_Neuron_BD-Unnamed_192
Genes (22): ADAM9, ADCK2, ADORA1, ARC, CHRM5, CRH, F2, FGF17, GAPVD1, GNA13, IL17B, INHBA, IVL, LRRC52, LRRK2, MAP1LC3C, PDE1B, PRKAG1, RAB24, RGS22, TRPC1, WNT10A

Column: NIHMS1554664-supplement-Sup_DataSet_6.xlsx-Go_Neuron_BD-Unnamed_193
Genes (22): ADM2, APOA2, ARHGAP12, CADPS, CCNB1, CDS1, CHTF8, DBH, GAS6, GPNMB, GREM2, IFT81, KCNF1, MME, MTSS2, NPY2R, RAC3, SIGMAR1, SLC26A1, SMURF1, SZT2, TEK

Column: NIHMS1554664-supplement-Sup_DataSet_6.xlsx-Go_Neuron_BD-Unnamed_194
Genes (22): ADIRF, ARHGAP42, CDK7, DAZAP2, DHTKD1, GLRA3, GRIN3A, GRM5, IL6, KCNJ3, LIF, MC2R, MFN1, MMP19, MTOR, PFKFB2, PLEKHG1, RHO, RIN2, SYNJ1, SYNPR, TRAPPC4

Column: NIHMS1554664-supplement-Sup_DataSet_6.xlsx-Go_Neuron_BD-Unnamed_195
Genes (21): ACBD4, ADIPOR1, ANKRD1, ARHGEF11, FFAR3, GABRA6, GH2, IQSEC3, MAP2K1, MOGAT1, MTOR, OPA1, ROCK2, SGSM1, SLC15A2, STING1, TNFAIP6, TRPV1, UCN, UVSSA, VGF

Column: NIHMS1554664-supplement-Sup_DataSet_6.xlsx-Go_Neuron_BD-Unnamed_196
Genes (22): ABCG1, ADORA1, BSN, CASP9, CHST15, CSH1, CTCFL, EFNA1, ERN2, FAF1, GABRB2, GNG2, HTT, LRIG2, METAP1, PLCG1, RAB33B, RGS10, RYR3, SNX6, TBC1D15, TBC1D21

Column: NIHMS1554664-supplement-Sup_DataSet_6.xlsx-Go_Neuron_BD-Unnamed_197
Genes (22): ACBD3, ALOX5AP, CCNH, CCZ1, CDC25A, ERO1A, FGFR4, GLRA1, GNB2, GRM2, IL10, INS-IGF2, PDE2A, PTK2, RNF114, RPS3, SLMAP, SNAI1, SOCS1, SREBF2, TBC1D2B, TOP1

Column: NIHMS1554664-supplement-Sup_DataSet_6.xlsx-Go_Neuron_BD-Unnamed_198
Genes (22): AGAP3, ANGPTL8, BMPR2, CASP3, CLTA, CYP3A4, DNM3, GIGYF2, GNG12, HCN1, HMGA2, IL36G, INKA1, KCNMB1, OR13F1, PCK1, PRSS12, PRSS57, ROBO1, TAOK3, TBC1D16, TCP11

Column: NIHMS1554664-supplement-Sup_DataSet_6.xlsx-Go_Neuron_BD-Unnamed_199
Genes (22): ADRB3, ANO7, BMPR2, CIT, CTNND1, CYP3A7, FNIP1, GDF1, GRIK2, GTPBP2, IL1RN, IRS2, KCNV1, LARS1, MEA1, MMP3, PLA2G1B, PTCH1, RHOH, SRPK2, TENT2, TRERF1

Column: NIHMS1554664-supplement-Sup_DataSet_6.xlsx-Go_Neuron_BD-Unnamed_200
Genes (22): ACOX1, AMHR2, ARC, AXIN2, CASTOR1, CCNB1, CDK5, CNR2, COX6C, EPO, EREG, FPR1, GABRR1, IL1B, IL31RA, IL36A, LYPD1, PKN1, PPP1CC, RND1, RTN4RL1, SMN2

Column: NIHMS1554664-supplement-Sup_DataSet_6.xlsx-Go_Neuron_BD-Unnamed_201
Genes (22): ANG, BBS2, CDK4, CHRNB3, CYGB, DACT3, FOXO1, GDF15, GRM7, IL36RN, MTOR, OPTN, PAX8, PDXP, PRNP, RAB43, RGS14, SYTL3, THBS2, TP53INP1, VAV3, WNK2

Column: NIHMS1554664-supplement-Sup_DataSet_6.xlsx-Go_Neuron_BD-Unnamed_202
Genes (21): ACVR1B, ATP5F1C, AVPR1B, BGLAP, CDK5, CHRNA6, DOCK2, EIF4E, FGF19, GIGYF2, GMFG, IL36B, INSIG2, MALT1, PIWIL1, PREX1, PRG2, PSAP, RAB37, TBC1D10B, WRN

Column: NIHMS1554664-supplement-Sup_DataSet_6.xlsx-Go_Neuron_BD-Unnamed_203
Genes (22): AGRN, ARFGEF2, BMP4, BMPR2, CAB39, CASP7, CYP4A22, GPS1, IL38, IMPACT, LPAR1, MED1, MYBPC3, OMP, P2RY11, PYY, RASGRP1, RHOD, SLC26A7, SPRED2, TSC1, VDAC2

Column: NIHMS1554664-supplement-Sup_DataSet_6.xlsx-Go_Neuron_BD-Unnamed_204
Genes (20): ARHGAP32, BSPH1, CACNA1B, CCL25, CCN3, CPEB1, CSE1L, CTNND1, GABPA, KCNC2, METTL3, MOS, NEK3, PANK2, PLN, PLPP3, RGS19, SLC18A2, SOX9, TUBB8B

Column: NIHMS1554664-supplement-Sup_DataSet_6.xlsx-Go_Neuron_BD-Unnamed_205
Genes (19): ADGRB3, ATXN1L, BMP2, BPNT1, GNG5, GRM3, HTR3B, IL33, KCNC2, LARP1, MTOR, OXSR1, PANK2, RAC1, RASGRP1, SCN3B, SELL, VPS25, XPO5

Column: NIHMS1554664-supplement-Sup_DataSet_6.xlsx-Go_Neuron_BD-Unnamed_206
Genes (20): AGAP2, AGAP5, ALPK3, CCL21, CEP43, COX11, ELFN1, EREG, FSHB, GNAQ, GRIK4, GRK5, HRAS, MKKS, NR1D1, PEX13, RAG1, SERPINA5, SVOP, TNKS

Column: NIHMS1554664-supplement-Sup_DataSet_6.xlsx-Go_Neuron_BD-Unnamed_207
Genes (20): AGFG1, APBB1, COL25A1, DLG4, FBXO32, GGA3, IFNA21, MAP3K11, MFAP4, RAB1B, RGS8, RPS6KC1, S1PR3, SGPP1, SHISA9, SLC38A8, TBC1D20, TMC2, TRAT1, VDAC1

Column: NIHMS1554664-supplement-Sup_DataSet_6.xlsx-Go_Neuron_BD-Unnamed_208
Genes (20): ANGPTL3, ARL4D, BGLAP, BRAF, CATSPER2, CDK9, DAG1, FABP1, GNAT3, HTR2B, IL18BP, ILK, IPPK, MCM8, PCLAF, PRELP, PSD4, RALGAPA1, SCN2B, SPDYE3

Column: NIHMS1554664-supplement-Sup_DataSet_6.xlsx-Go_Neuron_BD-Unnamed_209
Genes (20): DNAJB2, EIF2S2, GCGR, GNGT2, ICOS, JPH2, KL, LIPI, MSTN, PCP2, PIM1, PINK1, PNKD, PRKCB, PSPN, SAA1, SCNN1G, TUBB3, TUBB6, TWF2

Column: NIHMS1554664-supplement-Sup_DataSet_6.xlsx-Go_Neuron_BD-Unnamed_210
Genes (18): ATP5MG, BDH2, CAB39, CORT, DIRAS1, EPHB2, FGF5, FXYD4, GFRA4, HSPA2, KCNE2, NDEL1, POR, RIN1, RIPK1, TP53I13, TPK1, ZNF622

Column: NIHMS1554664-supplement-Sup_DataSet_6.xlsx-Go_Neuron_BD-Unnamed_211
Genes (18): ARHGAP1, CHRNB2, DDB1, GAL3ST4, GNG7, GPM6A, IL21, MCF2L, NEK1, NME2, NTS, SLC33A2, SPRY2, SRD5A3, STARD4, STX3, TRAF6, TSPAN8

Column: NIHMS1554664-supplement-Sup_DataSet_6.xlsx-Go_Neuron_BD-Unnamed_212
Genes (18): APOL2, ATP5PD, BECN1, BEST1, DBNL, FGF2, ITPR1, MAP2K5, MAP3K19, MC1R, OGDHL, OR7C1, PEX2, PRKAA2, PRRT2, RHOG, TBC1D10C, TSHB

Column: NIHMS1554664-supplement-Sup_DataSet_6.xlsx-Go_Neuron_BD-Unnamed_213
Genes (17): A2M, ALDH1A2, ATG14, CACNA2D4, COL13A1, CXCL9, FZD8, GAL3ST1, INPPL1, ITPKA, NGF, RAB8A, SCARA3, SELENON, SLC3A2, TANK, TUBAL3

Column: NIHMS1554664-supplement-Sup_DataSet_6.xlsx-Go_Neuron_BD-Unnamed_214
Genes (16): ABI1, CACNA1C, CCDC136, CLN6, EGF, ELANE, GRP, KCNJ4, MSX1, PBK, PLEKHG3, RAB26, RABEP2, TTC7B, TUFM, UBE2N

Column: NIHMS1554664-supplement-Sup_DataSet_6.xlsx-Go_Neuron_BD-Unnamed_215
Genes (17): DNAJC1, ENPP1, EPM2AIP1, FEN1, FGD3, FRS2, GIMAP7, HERC2, INHBE, JUN, KCNA6, KCNV2, PNOC, PRKG2, RNF149, SPX, TPH1

Column: NIHMS1554664-supplement-Sup_DataSet_6.xlsx-Go_Neuron_BD-Unnamed_216
Genes (17): ACSM1, ANKZF1, ANO4, BMPR1B, ELL3, ERN1, GARNL3, IL12A, LDLR, LGI3, MRAP2, NPFF, RAB39A, RAB3IP, RIC8A, RYR2, SCN11A

Column: NIHMS1554664-supplement-Sup_DataSet_6.xlsx-Go_Neuron_BD-Unnamed_217
Genes (17): AIM2, AKAP9, ALS2CL, APOE, BCL2L2, BMP2K, CGA, EIF2S3B, ESR2, KCNJ1, LPA, MAPK15, PIP4K2C, PLAA, RGS14, SEMA4C, SLC20A2

Column: NIHMS1554664-supplement-Sup_DataSet_6.xlsx-Go_Neuron_BD-Unnamed_218
Genes (17): APOC1, ARRB1, ATP5ME, B4GALNT2, CDC42EP1, CDKL2, ECI2, ELMOD2, FABP1, FGF7, GABRA2, GAMT, LACRT, MFF, PRKAG1, RAP2B, USP47

Column: NIHMS1554664-supplement-Sup_DataSet_6.xlsx-Go_Neuron_BD-Unnamed_219
Genes (17): ACVRL1, ADGRG1, ARHGAP20, CDC42EP4, CMTM3, FOS, GAS6, GDF11, GRID2, GRM5, HERC2, MAS1, NECTIN2, NLRP10, PIP5KL1, SLC33A1, ZC3H12A

Column: NIHMS1554664-supplement-Sup_DataSet_6.xlsx-Go_Neuron_BD-Unnamed_220
Genes (17): ACAA2, AGT, ARHGAP45, CASP1, CMTM2, CPLX1, DAZAP2, GSTM2, KCNK13, MAP3K12, MAS1, OSBPL2, POLH, PRKCD, SCN9A, SERGEF, SRPRA

Column: NIHMS1554664-supplement-Sup_DataSet_6.xlsx-Go_Neuron_BD-Unnamed_221
Genes (17): ACSBG2, ADRA2C, ANG, ARHGAP29, GBP6, GRIA4, HSD17B3, OSGIN1, RAB3B, RGS6, SLC38A11, SOAT2, TLR3, TRIAP1, TSSK4, USP6, WNT10A

Column: NIHMS1554664-supplement-Sup_DataSet_6.xlsx-Go_Neuron_BD-Unnamed_222
Genes (17): ACSS2, ADCY1, ADCYAP1, BCL2, CNGB3, ECI1, GJA1, GPNMB, MX2, NAA80, NLGN1, PELI2, PREB, PRKD1, RGS7, SHC2, SYNE1

Column: NIHMS1554664-supplement-Sup_DataSet_6.xlsx-Go_Neuron_BD-Unnamed_223
Genes (17): ACOX2, ADAP2, CATSPER3, DEFB118, EFNA5, GUCA1C, HS3ST5, IL6, NLGN2, RHNO1, SECTM1, SH3BP4, SLC23A1, SLC34A1, SPIDR, TUBA8, ULK3

Column: NIHMS1554664-supplement-Sup_DataSet_6.xlsx-Go_Neuron_BD-Unnamed_224
Genes (16): ACLY, COX7B2, CSF1, DOCK6, FOXB1, GH2, IL19, MYLK3, PARP16, RASA3, SCN3A, SEPTIN9, TMEM150A, TOP2A, TP53INP1, ZNF804A

Column: NIHMS1554664-supplement-Sup_DataSet_6.xlsx-Go_Neuron_BD-Unnamed_225
Genes (16): AOC2, ARHGAP30, CSH1, FAM13A, FXN, INPP5D, KCNJ16, KCNS3, NTF3, PDPK1, PROK1, SEPTIN5, SNRPA1, SYNPO, SYT9, XPO7

Column: NIHMS1554664-supplement-Sup_DataSet_6.xlsx-Go_Neuron_BD-Unnamed_226
Genes (16): AFDN, ARAP1, ATL3, BCL2L1, COPS9, FBP1, IL10, IRS1, KCNMB3, MCOLN2, MINK1, NRG3, RAP1GDS1, SPATA6, STARD3, XCL1

Column: NIHMS1554664-supplement-Sup_DataSet_6.xlsx-Go_Neuron_BD-Unnamed_227
Genes (16): ADSS1, ATP6V0E2, BCR, CACNA2D1, CCT6B, CPT1C, CSNK1D, EGF, FOLR2, IL36G, NR0B2, PAK4, PPP1CA, RAB37, XCL2, ZFP91

Column: NIHMS1554664-supplement-Sup_DataSet_6.xlsx-Go_Neuron_BD-Unnamed_228
Genes (16): FIGNL1, GCH1, GIT2, GJB2, HDGF, IL1RN, JPH3, KCNK3, LRRK2, MAPK4, NRG4, RAB11B, RELA, RINL, SYT12, YIPF2

Column: NIHMS1554664-supplement-Sup_DataSet_6.xlsx-Go_Neuron_BD-Unnamed_229
Genes (16): AGAP4, ALKAL2, ARHGEF16, ARL4C, ETFDH, GRTP1, HAP1, HSD17B7, HUNK, IL36A, KCNC2, KCND3, LEFTY2, PANX3, PRMT7, RBM4B

Column: NIHMS1554664-supplement-Sup_DataSet_6.xlsx-Go_Neuron_BD-Unnamed_230
Genes (16): ATP1A4, BNIP2, C15orf62, CXCL17, EPS8L1, IL36RN, MAPK7, MCTP1, PER2, PIEZO2, PIK3CD, PTEN, RAB42, RBM4, SIK1, WNT9A

Column: NIHMS1554664-supplement-Sup_DataSet_6.xlsx-Go_Neuron_BD-Unnamed_231
Genes (16): AKT1, ATR, CABP4, GDF7, GRIA1, HMGB1, HSP90B1, IL36B, IQGAP1, LRRK2, PRNP, PTEN, RAB11FIP4, RAN, TESMIN, TUBB4B

Column: NIHMS1554664-supplement-Sup_DataSet_6.xlsx-Go_Neuron_BD-Unnamed_232
Genes (16): ARHGAP17, B3GALT1, CABP4, FOSL1, IL38, LMTK3, LRRK2, OXSR1, PRKAA1, RNF17, SLC26A2, STAT6, TBC1D28, TBC1D5, THNSL2, XRCC6

Column: NIHMS1554664-supplement-Sup_DataSet_6.xlsx-Go_Neuron_BD-Unnamed_233
Genes (16): ABCD2, BAIAP2, C5AR1, CCN3, ERCC4, INPP5K, NKX3-1, NUGGC, PDPK1, PLK4, RBSN, RXFP2, SLC24A2, SLC60A2, SRGAP3, UCN2

Column: NIHMS1554664-supplement-Sup_DataSet_6.xlsx-Go_Neuron_BD-Unnamed_234
Genes (15): BMAL1, COQ3, DGKQ, ENDOG, GRIN1, IL33, KIF3A, LEP, MAP3K6, MCU, NF1, NPPA, PDGFA, RABL6, TOM1L1

Column: NIHMS1554664-supplement-Sup_DataSet_6.xlsx-Go_Neuron_BD-Unnamed_235
Genes (16): ALG10B, BTC, CCL21, CRK, DDC, DEAF1, DIAPH1, KCNA2, KCNMA1, MICAL2, PRKACB, RAB40C, RGPD4, SFRP2, SGSM2, TOPORS

Column: NIHMS1554664-supplement-Sup_DataSet_6.xlsx-Go_Neuron_BD-Unnamed_236
Genes (16): ARHGEF12, BCAS3, CLDN17, COX8A, DYRK3, EXOC4, IFNA21, IP6K1, MTOR, NKIRAS1, NOD2, PCBD2, PDGFC, PPFIA3, RIC8A, TEX15

Column: NIHMS1554664-supplement-Sup_DataSet_6.xlsx-Go_Neuron_BD-Unnamed_237
Genes (16): ALDH3B2, ANG, ARHGDIA, AURKB, AXL, CATSPERB, DNM3, KCNJ10, KCNS2, LLGL1, MAP3K21, MSTN, SCN4B, SPHK1, SRGAP1, TSLP

Column: NIHMS1554664-supplement-Sup_DataSet_6.xlsx-Go_Neuron_BD-Unnamed_238
Genes (15): ANGPTL3, ANO6, CACNA1D, CCNB1, CD19, CDC42BPA, CXCL14, ERCC6, FGF5, PER1, PPP1R14A, RAF1, SIPA1L1, STX19, TBCD

Column: NIHMS1554664-supplement-Sup_DataSet_6.xlsx-Go_Neuron_BD-Unnamed_239
Genes (16): ARFIP2, CACNA2D3, CDC42SE1, CTNNB1, GPN1, GRB2, IL21, IL9, IMPA1, IRGM, KCNA2, OSR1, RPTOR, SLC17A8, SPIRE1, TH

Column: NIHMS1554664-supplement-Sup_DataSet_6.xlsx-Go_Neuron_BD-Unnamed_240
Genes (16): ARHGAP11A, CD28, CHRM1, DCAF1, DNMT3L, FGF2, GRM8, HSD17B4, KCNJ10, KCNJ6, OPA1, PIWIL4, RRH, TBC1D14, TLR9, VIP

Column: NIHMS1554664-supplement-Sup_DataSet_6.xlsx-Go_Neuron_BD-Unnamed_241
Genes (16): APP, ARHGEF15, CAMK2D, CCDC66, CXCL9, DLG4, ERBB4, ERG28, GNRH1, KCNG2, KCNJ15, MIF, NRXN1, PUM1, RAB12, UGT3A2

Column: NIHMS1554664-supplement-Sup_DataSet_6.xlsx-Go_Neuron_BD-Unnamed_242
Genes (16): COX5A, CRH, EGF, HMGCS2, KCNB1, LYN, MTSS2, NPM1, NRAS, P2RY12, PHC2, PLK2, PTPN11, RUNDC1, SAE1, TH

Column: NIHMS1554664-supplement-Sup_DataSet_6.xlsx-Go_Neuron_BD-Unnamed_243
Genes (16): ADIPOQ, AGO4, ARL2, CER1, CHML, GTF2H2, H2AC25, INHBE, ITGB3, LDHA, NLRP12, NXT1, PER1, PKD1L1, PTAFR, SCRIB

Column: NIHMS1554664-supplement-Sup_DataSet_6.xlsx-Go_Neuron_BD-Unnamed_244
Genes (15): EVI5L, GBP7, HOOK1, IFNA5, INPP5B, KCNE1, MTA1, MYLK4, NPFF, OR56A1, P2RY1, PSAT1, RIN2, SLC35C1, TOMM40L

Column: NIHMS1554664-supplement-Sup_DataSet_6.xlsx-Go_Neuron_BD-Unnamed_245
Genes (15): AGAP6, AZIN2, FGF7, GNAT3, GPR37L1, HNF1A, IFNA16, KCNE2, LCK, OR56A1, PENK, PTPRA, RUVBL2, TTBK1, TUT4

Column: NIHMS1554664-supplement-Sup_DataSet_6.xlsx-Go_Neuron_BD-Unnamed_246
Genes (14): A3GALT2, ARHGEF11, ATP1B1, CGA, CLIC6, CMTM3, DZIP1, EGFR, GPR37, GRIN2A, IFNK, OR5T1, RAB6C, TBC1D8

Column: NIHMS1554664-supplement-Sup_DataSet_6.xlsx-Go_Neuron_BD-Unnamed_247
Genes (15): AMIGO1, CHRM5, CMTM2, DRD1, GJA10, GJD2, GNG10, IPO7, OR56A4, PDGFD, RDH5, RGS5, SAA4, TLK2, XPO4

Column: NIHMS1554664-supplement-Sup_DataSet_6.xlsx-Go_Neuron_BD-Unnamed_248
Genes (15): ARHGAP19, B4GALNT1, BCO1, CHRNB2, DNAJC25-GNG10, GPHA2, GRIN2A, INPP5J, KCNIP1, KL, NSMCE3, OSGIN1, PRKCE, PSKH2, RGS16

Column: NIHMS1554664-supplement-Sup_DataSet_6.xlsx-Go_Neuron_BD-Unnamed_249
Genes (14): ADCYAP1, ADRA2C, ANO10, CALM2, CAMK2G, CDC42EP2, CYP27A1, IPO8, IRS2, KCNA4, PDE6G, PTEN, SIPA1, TSGA10

Column: NIHMS1554664-supplement-Sup_DataSet_6.xlsx-Go_Neuron_BD-Unnamed_250
Genes (15): ARL2, BAAT, CTF1, ETAA1, GRK1, KCNK4, MINK1, MYCBPAP, ORAI2, PAK1, PDE4B, PIP5K1C, PRNP, TUBB3, VAV3

Column: NIHMS1554664-supplement-Sup_DataSet_6.xlsx-Go_Neuron_BD-Unnamed_251
Genes (14): ATM, BRIP1, CAV3, DPM2, FGF3, GRIN2C, GRK2, LYPD1, PPP1CC, ROCK2, SECTM1, SEPTIN5, STXBP5L, TBC1D26

Column: NIHMS1554664-supplement-Sup_DataSet_6.xlsx-Go_Neuron_BD-Unnamed_252
Genes (14): ALDH1B1, APP, AQP5, ARHGAP8, CHEK1, DGKQ, IL2RA, KCNB2, LYPD6B, PPARA, RAB11B, RELA, RGS9BP, SKIL

Column: NIHMS1554664-supplement-Sup_DataSet_6.xlsx-Go_Neuron_BD-Unnamed_253
Genes (14): ADCY5, APOD, ARHGDIG, DOCK2, GALR2, HYAL3, IL19, PRKN, TAOK2, TBCK, TPCN2, TTPA, VEGFC, WDR33

Column: NIHMS1554664-supplement-Sup_DataSet_6.xlsx-Go_Neuron_BD-Unnamed_254
Genes (14): ADH7, ARFGAP3, BSND, CBLC, CCK, HMGA2, IL18, JUP, ODF2, PDGFRA, ROR1, SFRP2, SLC25A18, SORL1

Column: NIHMS1554664-supplement-Sup_DataSet_6.xlsx-Go_Neuron_BD-Unnamed_255
Genes (14): CACNG8, CCL28, EYS, KLB, LATS2, LRRC38, NET1, OTOP3, PGAM5, RASA1, SLC2A8, SLC37A4, SRC, SYN3

Column: NIHMS1554664-supplement-Sup_DataSet_6.xlsx-Go_Neuron_BD-Unnamed_256
Genes (14): ADCY6, ARHGAP26, BICDL1, CSNK1G3, CTSV, DCUN1D3, FDX1, PCLO, PDGFA, PROK1, PTH, RGS21, SCNN1D, SLC8A1

Column: NIHMS1554664-supplement-Sup_DataSet_6.xlsx-Go_Neuron_BD-Unnamed_257
Genes (12): BMP3, DMRT1, ECI2, ITPKA, KCNT2, MICAL1, MME, NEK7, OTOP2, PDE2A, PPM1E, XCL1

Column: NIHMS1554664-supplement-Sup_DataSet_6.xlsx-Go_Neuron_BD-Unnamed_258
Genes (13): ARHGAP18, BMP6, CHRNA7, HRH1, KCNJ9, KNL1, MTOR, OR13F1, OR56A4, PLCB2, RAB11FIP5, UHMK1, XCL2

Column: NIHMS1554664-supplement-Sup_DataSet_6.xlsx-Go_Neuron_BD-Unnamed_259
Genes (13): CMTM7, DOCK10, DUOX1, HDGF, INPP5F, LRRC52, NF1, P2RY2, PAQR5, SCN5A, STK32B, TIAM2, ZDHHC17

Column: NIHMS1554664-supplement-Sup_DataSet_6.xlsx-Go_Neuron_BD-Unnamed_260
Genes (13): BAIAP2, BCL2L10, CCK, CYP19A1, ELANE, IGFBP3, KCNF1, LEFTY2, LRRC55, PLPP4, PRKCA, TMEM127, WNT3A

Column: NIHMS1554664-supplement-Sup_DataSet_6.xlsx-Go_Neuron_BD-Unnamed_261
Genes (13): ACTR1A, ARHGEF4, BNIP3, CNIH3, GLT6D1, KCNJ3, KCNQ3, LHCGR, LRRK1, RGS20, SERPINB13, SLC18A3, WNT7A

Column: NIHMS1554664-supplement-Sup_DataSet_6.xlsx-Go_Neuron_BD-Unnamed_262
Genes (13): CDK5R1, CLN3, CNGA1, CXCL13, CYP1B1, EBAG9, GABRG1, INPP5B, KCNJ12, MNS1, RAPGEF5, TNIK, WNT9A

Column: NIHMS1554664-supplement-Sup_DataSet_6.xlsx-Go_Neuron_BD-Unnamed_263
Genes (13): ARHGAP39, BMPR1B, CALM1, CDK19, CH25H, CPT1B, DEFB104A, FGF18, GABRB1, GDF7, KCNK12, LRRK2, RAC1

Column: NIHMS1554664-supplement-Sup_DataSet_6.xlsx-Go_Neuron_BD-Unnamed_264
Genes (13): ARFGAP2, BTBD8, DEFB104B, EPRS1, ETV6, GDF6, GRIK3, KCND2, MTOR, PLCE1, PLPP6, THNSL2, TTN

Column: NIHMS1554664-supplement-Sup_DataSet_6.xlsx-Go_Neuron_BD-Unnamed_265
Genes (13): ACER2, B3GAT3, CARD16, GRM7, LGR5, MAP3K7CL, OTOP1, RALGPS1, RBP4, SACM1L, SCN10A, SST, UCN2

Column: NIHMS1554664-supplement-Sup_DataSet_6.xlsx-Go_Neuron_BD-Unnamed_266
Genes (13): ARHGEF39, CDC42EP2, CDK20, COXFA4L2, FGF2, GHRL, GJB7, HMGN1, LCAT, PAWR, SFRP2, SLC6A9, SYCP3

Column: NIHMS1554664-supplement-Sup_DataSet_6.xlsx-Go_Neuron_BD-Unnamed_267
Genes (13): CRIP1, DENND4C, DHH, GRIK2, KCNQ5, MIA2, MME, NRG1, PDGFC, PHKG2, PLCZ1, PLIN5, TH

Column: NIHMS1554664-supplement-Sup_DataSet_6.xlsx-Go_Neuron_BD-Unnamed_268
Genes (13): ACAD11, ATP6V0C, BRCA2, BUB1B, CALHM4, CHRM4, CRHBP, FRS3, IL34, PPP1CB, RGS18, TPH2, TRAPPC4

Column: NIHMS1554664-supplement-Sup_DataSet_6.xlsx-Go_Neuron_BD-Unnamed_269
Genes (13): DCP1B, DIAPH3, HCN1, NF1, NKAIN3, NPS, NQO1, NRG2, PI4KA, RDH12, SMG1, SYTL2, TSLP

Column: NIHMS1554664-supplement-Sup_DataSet_6.xlsx-Go_Neuron_BD-Unnamed_270
Genes (12): AMACR, ASAP2, CCNB2, CERS1, CHRM2, CXCL14, DUOXA1, KCNK5, RAB40C, SLC36A3, SORL1, TSSK4

Column: NIHMS1554664-supplement-Sup_DataSet_6.xlsx-Go_Neuron_BD-Unnamed_271
Genes (13): BBS4, CALM1, DECR2, DYRK1A, ERCC6, FGF17, IL9, ITPKA, PLCB1, RABGAP1L, SLC36A2, SORD, STEAP1

Column: NIHMS1554664-supplement-Sup_DataSet_6.xlsx-Go_Neuron_BD-Unnamed_272
Genes (11): ABHD2, BRAF, DUOXA2, GPX1, KCNV1, OR13F1, PYCR1, RASGRP3, UNC13B, VIP, WNT9B

Column: NIHMS1554664-supplement-Sup_DataSet_6.xlsx-Go_Neuron_BD-Unnamed_273
Genes (12): AQP1, ASAP1, CHP1, DUOX2, NCAPG2, PINK1, SCAMP5, SEPTIN12, SLC8A1, SPTBN5, STC1, TMC1

Column: NIHMS1554664-supplement-Sup_DataSet_6.xlsx-Go_Neuron_BD-Unnamed_274
Genes (12): ADPRHL1, BCAR3, GAS6, GIP, GNRH1, GRM3, MC1R, PARN, PSKH1, SLC24A5, SLC27A2, TRPV6

Column: NIHMS1554664-supplement-Sup_DataSet_6.xlsx-Go_Neuron_BD-Unnamed_275
Genes (11): AGRP, AQP7, CHEK2, CRH, DPEP3, FNBP1L, HDC, KALRN, NKAIN2, SYT15, THY1

Column: NIHMS1554664-supplement-Sup_DataSet_6.xlsx-Go_Neuron_BD-Unnamed_276
Genes (11): AQP3, AZIN1, CER1, CYP11A1, EFNA5, FNDC5, HIPK4, RABGGTB, SLC4A5, SPATA22, SYT3

Column: NIHMS1554664-supplement-Sup_DataSet_6.xlsx-Go_Neuron_BD-Unnamed_277
Genes (11): CATSPER4, CPLX3, CYP1A1, GJB2, IFNA5, PDE4B, PKN3, PREB, RASA2, TAF4B, TFF1

Column: NIHMS1554664-supplement-Sup_DataSet_6.xlsx-Go_Neuron_BD-Unnamed_278
Genes (11): BRSK1, COXFA4, DRD1, GNAQ, IFNA16, MBTPS1, PLCE1, TMEM63C, TOR2A, VDAC1, ZMYND15

Column: NIHMS1554664-supplement-Sup_DataSet_6.xlsx-Go_Neuron_BD-Unnamed_279
Genes (11): ABI2, CACNA1H, CEP131, CHRM5, HCRT, IFNK, IMPA2, MMP16, TAOK1, VAMP2, VDAC2

Column: NIHMS1554664-supplement-Sup_DataSet_6.xlsx-Go_Neuron_BD-Unnamed_280
Genes (11): ADSS1, CACNB2, CDK20, DOC2B, GPHA2, OSBPL1A, RASGEF1B, SCN8A, SIK3, SMAD4, ZNF653

Column: NIHMS1554664-supplement-Sup_DataSet_6.xlsx-Go_Neuron_BD-Unnamed_281
Genes (10): CDC42EP2, CXCL16, FGF5, GHRL, KCNC2, NEK8, NPC1, NSMCE3, SLC22A4, TPGS1

Column: NIHMS1554664-supplement-Sup_DataSet_6.xlsx-Go_Neuron_BD-Unnamed_282
Genes (10): DMRTC2, FGF2, GABRB3, HSF1, ITGB1, NRG1, PNMT, SLC22A5, SQSTM1, TNFSF13

Column: NIHMS1554664-supplement-Sup_DataSet_6.xlsx-Go_Neuron_BD-Unnamed_283
Genes (9): APOA2, CTF1, EGF, FGF11, PRKN, RPS6KA4, SCN3B, SLC2A10, SOD1

Column: NIHMS1554664-supplement-Sup_DataSet_6.xlsx-Go_Neuron_BD-Unnamed_284
Genes (10): APP, ARHGAP27, CUL5, DNMT3L, FGD4, FGF19, LYPD1, PRKAA2, SLC28A3, SMYD3

Column: NIHMS1554664-supplement-Sup_DataSet_6.xlsx-Go_Neuron_BD-Unnamed_285
Genes (10): AKT1, CHRFAM7A, LYPD6B, MAPKAPK2, PDE2A, PEX5, RGS12, SLC6A3, SLC9A8, WNT4

Column: NIHMS1554664-supplement-Sup_DataSet_6.xlsx-Go_Neuron_BD-Unnamed_286
Genes (10): ABR, ADRA2A, AZIN2, BPIFA1, DIAPH3, ERCC3, HTR3A, IL20, ITPKB, KCNJ11

Column: NIHMS1554664-supplement-Sup_DataSet_6.xlsx-Go_Neuron_BD-Unnamed_287
Genes (10): ARHGAP35, CATSPER2, EIF4EBP1, GRTP1, HIPK1, INHBB, LBR, MAEL, VEGFC, WWP2

Column: NIHMS1554664-supplement-Sup_DataSet_6.xlsx-Go_Neuron_BD-Unnamed_288
Genes (10): ADCY10, AGRN, BMP10, CALM3, CCT8L2, IL18, IQGAP1, SCNN1G, STK36, TRPC1

Column: NIHMS1554664-supplement-Sup_DataSet_6.xlsx-Go_Neuron_BD-Unnamed_289
Genes (10): ADAM17, CACNG2, CNGA1, DGKQ, DRC4, KALRN, NDOR1, NEK10, OAZ3, TGFA

Column: NIHMS1554664-supplement-Sup_DataSet_6.xlsx-Go_Neuron_BD-Unnamed_290
Genes (10): BICD1, GC, HORMAD1, LOXHD1, LRRK2, NPPC, SGSM2, STK39, TAOK1, TGFBR2

Column: NIHMS1554664-supplement-Sup_DataSet_6.xlsx-Go_Neuron_BD-Unnamed_291
Genes (10): ARHGDIA, CCL28, NOS1AP, NUAK2, NUP210L, RACGAP1, RETNLB, RYR1, SNCA, STIM1

Column: NIHMS1554664-supplement-Sup_DataSet_6.xlsx-Go_Neuron_BD-Unnamed_292
Genes (10): ASIC3, CACNB3, CBR4, CREB3L4, CXCL3, DNAJB4, ERBB2, HDAC2, PRKCI, PTH

Column: NIHMS1554664-supplement-Sup_DataSet_6.xlsx-Go_Neuron_BD-Unnamed_293
Genes (10): AQP2, BMP3, CXCL5, CYP4V2, DCLK3, DUSP19, KCNU1, SPAG16, TRPV1, VAV1

Column: NIHMS1554664-supplement-Sup_DataSet_6.xlsx-Go_Neuron_BD-Unnamed_294
Genes (10): BMP6, CDC42EP3, PPBP, RHBDD1, SNRK, SOD1, SRC, SRD5A1, TTYH1, VAMP2

Column: NIHMS1554664-supplement-Sup_DataSet_6.xlsx-Go_Neuron_BD-Unnamed_295
Genes (10): AQP1, BLM, CMTM7, EVI5L, FANCD2, PCOLCE2, PF4, PPIP5K2, PRKCD, TRPV3

Column: NIHMS1554664-supplement-Sup_DataSet_6.xlsx-Go_Neuron_BD-Unnamed_296
Genes (9): ATG7, ATP5MF, BEST1, CAMKV, CXCL1, CYP39A1, SYTL1, TMF1, WNT3A

Column: NIHMS1554664-supplement-Sup_DataSet_6.xlsx-Go_Neuron_BD-Unnamed_297
Genes (10): ATP5PO, CABS1, DTX3L, GOLGA4, KCNJ4, PSAP, STAR, STK17A, UCN, WNT7A

Column: NIHMS1554664-supplement-Sup_DataSet_6.xlsx-Go_Neuron_BD-Unnamed_298
Genes (9): AFG2A, CXCL13, ERLIN2, IQSEC1, KCNV2, LMTK2, LRPAP1, NTRK1, PRKCD

Column: NIHMS1554664-supplement-Sup_DataSet_6.xlsx-Go_Neuron_BD-Unnamed_299
Genes (10): AIMP1, ATP6V1E2, FGF18, OPA1, PHKG1, PLXNB1, ROPN1L, SCN11A, STXBP5L, VLDLR

Column: NIHMS1554664-supplement-Sup_DataSet_6.xlsx-Go_Neuron_BD-Unnamed_300
Genes (10): ADAMTS16, CDK5, EIF2B5, GDF6, HMGB2, IDI2, KCNG4, RANBP3L, RYR3, SLC10A5

Column: NIHMS1554664-supplement-Sup_DataSet_6.xlsx-Go_Neuron_BD-Unnamed_301
Genes (9): CASP3, FASTK, IL15, INPP5E, NODAL, SCNN1B, SPATA9, TBCK, ZNF277

Column: NIHMS1554664-supplement-Sup_DataSet_6.xlsx-Go_Neuron_BD-Unnamed_302
Genes (10): ASIC5, CAMK2D, CARTPT, CYP17A1, KCNAB1, POMZP3, RACK1, RICTOR, SST, SYK

Column: NIHMS1554664-supplement-Sup_DataSet_6.xlsx-Go_Neuron_BD-Unnamed_303
Genes (10): DRD2, GHRL, GSTM2, IL3, KCNK9, PRKACG, RASA1, SLC5A8, STRA8, TAGAP

Column: NIHMS1554664-supplement-Sup_DataSet_6.xlsx-Go_Neuron_BD-Unnamed_304
Genes (9): CERS1, CSF2, DLC1, FXYD1, NRG1, PRDM14, SCN9A, TKFC, WNK2

Column: NIHMS1554664-supplement-Sup_DataSet_6.xlsx-Go_Neuron_BD-Unnamed_305
Genes (10): ALDH1A1, CASTOR1, CLIC4, COMMD3-BMI1, GDF9, IL34, MELK, NR6A1, PLCH2, PSD2

Column: NIHMS1554664-supplement-Sup_DataSet_6.xlsx-Go_Neuron_BD-Unnamed_306
Genes (9): AQP1, CLIC3, GAPVD1, GFRA3, NOTCH1, NRG2, PLCB3, SHH, STK32C

Column: NIHMS1554664-supplement-Sup_DataSet_6.xlsx-Go_Neuron_BD-Unnamed_307
Genes (9): CHRNA5, HERC4, ILK, NCF1, PDXP, RASGEF1C, TM7SF2, TNFRSF11B, VCP

Column: NIHMS1554664-supplement-Sup_DataSet_6.xlsx-Go_Neuron_BD-Unnamed_308
Genes (8): ARHGAP12, CELF1, CHRNB1, DAAM2, MAPK7, OSGIN2, PTS, UGT1A1

Column: NIHMS1554664-supplement-Sup_DataSet_6.xlsx-Go_Neuron_BD-Unnamed_309
Genes (9): ARHGAP42, CDK5, CNBD2, CNGB3, FGD2, FGF17, IPMK, P2RY11, PRKCB

Column: NIHMS1554664-supplement-Sup_DataSet_6.xlsx-Go_Neuron_BD-Unnamed_310
Genes (8): DENND5B, FRS2, IL25, PINK1, PLK1, QDPR, TIAM2, VIPAS39

Column: NIHMS1554664-supplement-Sup_DataSet_6.xlsx-Go_Neuron_BD-Unnamed_311
Genes (8): ATP23, CLPX, CMTM5, DRD3, EGFR, POU4F2, SLC26A5, WNT9B

Column: NIHMS1554664-supplement-Sup_DataSet_6.xlsx-Go_Neuron_BD-Unnamed_312
Genes (8): AKR1C2, BOLL, CDK12, DENND2A, FBN1, GREM1, KCNS3, STC1

Column: NIHMS1554664-supplement-Sup_DataSet_6.xlsx-Go_Neuron_BD-Unnamed_313
Genes (8): DDX4, DOCK5, GIP, HDGFL3, INPP1, LRRC8E, NKX3-1, ULK4

Column: NIHMS1554664-supplement-Sup_DataSet_6.xlsx-Go_Neuron_BD-Unnamed_314
Genes (8): AGRP, C9orf72, CATSPER3, GREM1, KCNMB3, MAP4K2, PTH, SGSM1

Column: NIHMS1554664-supplement-Sup_DataSet_6.xlsx-Go_Neuron_BD-Unnamed_315
Genes (8): CAMK2G, CDYL, GGPS1, GRIK1, IGF2, PBK, TBC1D21, ZFYVE28

Column: NIHMS1554664-supplement-Sup_DataSet_6.xlsx-Go_Neuron_BD-Unnamed_316
Genes (8): BMP6, CD320, FNDC5, GPRC5B, HJV, MERTK, PAK1, TMEM37

Column: NIHMS1554664-supplement-Sup_DataSet_6.xlsx-Go_Neuron_BD-Unnamed_317
Genes (8): CABYR, KCNK3, MAP2K1, NCAM1, NR4A2, PNOC, TBC1D2B, TFF1

Column: NIHMS1554664-supplement-Sup_DataSet_6.xlsx-Go_Neuron_BD-Unnamed_318
Genes (8): BMP1, CSNK1G1, CXADR, GDPD1, IGF2, KCND3, LAMTOR1, TOR2A

Column: NIHMS1554664-supplement-Sup_DataSet_6.xlsx-Go_Neuron_BD-Unnamed_319
Genes (8): ADAMTS1, CDC42EP2, FNTA, LRRC8C, NUS1, SHC1, STK32A, TBC1D16

Column: NIHMS1554664-supplement-Sup_DataSet_6.xlsx-Go_Neuron_BD-Unnamed_320
Genes (8): ACSS1, BUB1, FOXH1, GDNF, LRRC8D, MLST8, ODF1, PIH1D2

Column: NIHMS1554664-supplement-Sup_DataSet_6.xlsx-Go_Neuron_BD-Unnamed_321
Genes (8): ANO5, DHRS4, IL12A, LRGUK, MAP3K2, RAB4A, RILPL2, SCGB3A1
